Paper: PMC8966665
Gene lists read by software from the paper's tables and supplementary files (Rummagene). Names were converted to human gene symbols, whatever the organism studied; row order is not kept.

Column: fmolb-09-807931.nxml--Type
Caption: 10 significantly upregulated and the top 10 significantly downregulated DE mRNA are displayed in **Table 1**  The top 10 upregulated and downregulated DE mRNA genesUp-regulatedDMBX1SLC18A3TRY6TMPRSS6PRSS1MMP13KLK6LOC400794GABRB2Down-regulatedTFF3LRP1BRELNIPCEF1ZNF804BCNTN5AGR3VITFAM180B
Genes (16): SLC18A3, LRP1B, MMP13, GABRB2, KLK6, DMBX1, VIT, CNTN5, TFF3, FAM180B, ZNF804B, AGR3, IPCEF1, PRSS1, TMPRSS6, RELN
